Gene lists read by software from the paper's tables and supplementary files (Rummagene). Names were converted to human gene symbols, whatever the organism studied; row order is not kept.

Genes (15): CTSL GPNMB MS4A4A ITGB2 C1QB C1QA BCL2A1 APOE PSAP CREG1 CYP27A1 SPP1 KRT13 FCER1G IFI30
Column: msphere.00375-23-s0002.xlsx-Table_S9-Table_S9_Differentially_expressed_genes_compared_with_viral_N_versus_viral-_in_the_MUC5AC_goblet_cells_cluster_of_COVID-19_infected_human_BALFs
Caption: human patients, we downloaded BALF data from six patients (12) with severe/critical infection (S1–S6) (**Table S1**)  msphere.00375-23-s0002.xlsxTables S4 to S20  Click here for additional data file

Genes (13): TRIB3 C1QB CD163 CTSL CHAC1 HLA-DRB5 SPP1 SLC3A2 RAB24 DDIT3 H4C8 NFKB2 SYT8
Column: msphere.00375-23-s0002.xlsx-Table_S10-Table_S10_Differentially_expressed_genes_compared_with_viral_N_versus_viral-_in_the_FOXJ1_ciliated_cells_cluster_of_COVID-19_infected_human_BALFs
Caption: human patients, we downloaded BALF data from six patients (12) with severe/critical infection (S1–S6) (**Table S1**)  msphere.00375-23-s0002.xlsxTables S4 to S20  Click here for additional data file

Genes (27): PLAC8 OAS2 ISG15 CXCL11 ISG20 OAS3 OAS1 IFIT3 OASL IRF7 NFKBIA CXCL10 MX2 IFIH1 IFI44 SERPING1 GBP1 CCL2 IFIT2 IER3 SERPINE1 IFIT1 MX1 SDC3 ZFAND2A PPP1R15A CALHM6
Column: msphere.00375-23-s0002.xlsx-Table_S11-Table_S11_Differentially_expressed_genes_compared_with_viral_ORF10_versus_viral-_in_the_APOC1_macrophages_cluster_of_COVID-19_infected_AGM_BALFs
Caption: human patients, we downloaded BALF data from six patients (12) with severe/critical infection (S1–S6) (**Table S1**)  msphere.00375-23-s0002.xlsxTables S4 to S20  Click here for additional data file

Genes (883): SOCS3 LCP2 IRAK1 TIMM17B GPRC5A TMEM176B ALPL CCRL2 PER1 PATL1 RNF19B ETV7 IL32 DENND3 GBP1 LPAR6 ALDOA ZBP1 SMIM3 TNFSF10 NUTF2 TNFRSF1B MDK NEXN HNRNPLL DAZAP2 SNX8 IFIT5 MUC1 INSIG1 ISG15 MAP3K7CL NUP62 MT1E RPL22L1 PSMA6 TRANK1 PARP12 ITGAX P2RX7 ARFGAP3 PROK2 LRRK2 SCO2 LILRB3 IL17RA BCAT1 ZFAND2A PML VEGFA HGS ZBTB43 SERPINB9 RELB SHFL ARHGAP17 PFN1 SELENOH FLOT1 NMI DNPH1 CHIC2 SMIM29 CCNL1 RAPGEF2 H1-2 SMCHD1 SOD2 TRIB1 RPS26 NFKB1 FPR2 NCOA7 RB1 FAM20C TAP1 C1GALT1 PI3 S100A14 FKBP2 NAIP TM4SF1 CGAS KLF2 MGAT1 CARD19 APOBEC3G VSIR NIBAN2 AGTRAP ST8SIA4 NCF1 CD48 DPH3 MT-ND4L TFE3 EWSR1 RABGAP1L HERC6 GTF2E2 TRIM26 UBALD2 CCR5 SEC61G MPP1 MXD1 TTYH3 TMIGD3 TNFRSF12A TXNDC12 CD2AP SEMA6B USP18 ADA CD47 DNAJC25-GNG10 HS3ST1 S100A12 TMT1B LYN DENND1B COXFA4L3 SLCO4A1 NFKBIE CCL4 MUC16 HIF1A IL10 IFI44L SH3BGRL3 RIGI SERPINH1 TSPAN1 FXYD3 PPP4R2 IL15RA TMEM176A PLEKHO1 TANK SLC1A3 TNFRSF10C STX3 NLRP3 TPRA1 APOL2 GABARAP DUSP5 OLFML2B DUSP2 SDS CD274 RTP4 IL1B DDX60 ATOX1 XRN1 DNAJC5 CALHM6 IKBKE C18orf32 YIF1B SQSTM1 LIMD2 DUSP4 ATP6V0C PDE4B ADAM8 CLEC4E MAP3K20 RAB1A YKT6 SPTLC2 LPCAT1 SERPINB2 CD36 VAMP5 TOR1B FAS LY6E CNP ARL4C AIM2 IRF2 WFDC2 CXCL1 UBE2A HEG1 EPSTI1 LYSMD2 TNIP3 NFKBID TNFAIP8 IFI6 IVNS1ABP FYB1 GZMB UBE2L6 NTS TBC1D7 BATF MT1H ATP13A3 PEA15 NADK KLF5 RNF114 ZFP36L1 CHST11 CYTH4 PID1 OGFR PMAIP1 RP2 KRT7 ITGA5 JUNB FAM20A IGFLR1 TNFSF13 MAFB LILRA5 TAB2 IGLL5 SLC7A11 CCL13 IL1R2 PDLIM7 PHLDA1 DTX3L CPD IFI35 ZNF267 MTSS1 RBMS1 NAPA STAT1 NEURL3 STK17A H1-4 IL10RA PPP1R18 SGK1 RIPOR2 KLF9 SLC44A1 PLAUR ROMO1 MS4A6A PFKP PCGF5 DHRS9 IFI44 KLF6 JCHAIN GADD45B DCP1A SNN STAT2 BAK1 TPPP3 OTUD1 ACSL5 MT1G MIF CYSTM1 DNAJC15 ELF1 RGS2 GNA13 FGL2 MARCKSL1 CD84 TMSB10 NR4A1 SEMA4A RBKS STX11 BAG3 SERPINE1 NFKBIA HSPH1 PAPSS2 DHX15 TRAPPC5 MERTK ZMIZ2 UBC PACSIN2 ACOD1 CLDN4 TAP2 DHX58 DOT1L RAB20 ISG20 LMNB1 P2RX4 CTSB RNASEK KLF4 SAMD9 DOCK4 APOL6 EGR1 FOSB IFITM1 ARF6 GNG5 SCGB3A1 ELOC ARHGAP45 DYSF GZMA SLC30A1 SLPI HESX1 ARID5A H1-0 CSF2RB KIAA0040 UBE2D1 BEST1 SIGLEC10 APOL3 BACC1 PELI1 BAZ1A RNF144B TRAFD1 ARL8B RALA PERP ELOVL5 CXCR1 TLR2 IL6 ZFP36 FURIN TM2D3 SFT2D2 FNIP2 IFNGR2 NBPF14 S100A2 FLNB H3-3B FOSL1 TCIRG1 PNRC1 STX4 NECTIN2 CCL5 HELZ2 IRAK2 MX1 TNFAIP3 SIAH2 MSC MLLT6 CRYAB IL6R MT-ATP8 S100A8 KCNN4 GDF15 TACSTD2 EIF1AY SNRPA PFKFB3 HLX SIGLEC9 SLC1A4 IER3 LACC1 GSDMD SAT1 PRKD2 TMEM106A SEMA4D HIVEP2 RASGEF1B H4C8 GBP5 MYO1E LRRC59 RIT1 SDC3 HSPA1B SRGAP2C LYPD2 RGS1 RNF213 TLR1 TPD52L2 GPR84 ZNG1B SELL FCGR2B EHD1 FCN1 IRF5 CXCL17 CD80 ZNFX1 SUSD6 JAK1 SLC20A1 IRF7 LRG1 POLD4 CSF3R KRT17 GIMAP7 CCL7 STARD3NL PTGER2 CHMP4B LILRB1 F3 HSH2D RHOH ATF3 OAS2 ABCD1 WIPF1 TMEM140 CUL1 CLEC5A UBE2E1 CCL3L3 CD24 TIMP1 KYNU GBP4 BAG1 NCOA3 AK2 GK UBE2J1 RGS10 GTPBP2 IL4R TMEM123 UBE2D3 ITGAM HBB GLMP TDP2 MAX ARHGAP27 CLK1 SERPINB3 WARS1 CXCR4 CORO1A GNG10 TCF4 DSE UPP1 PRSS23 CH25H IFIT3 CSF1 SHKBP1 PIK3AP1 SPP1 RNF24 NLRC5 PSME2 MT1F TNFRSF14 B4GALT5 LILRA6 NUPR1 CYP1B1 GPR183 JAK2 CKAP4 PPP2R2A PIK3R5 CXCL9 XAF1 NBN PPM1K CD14 RNASE2 ATXN2L RSAD2 PHC2 BCL2A1 IFITM2 SBNO2 PLSCR1 PHLDA2 GALM ACOT9 NFKB2 OPTN GOLT1B RBCK1 NFKBIZ OTOF LMO7 SH3BP2 FAM177A1 TNIP1 TYMP ADAMDEC1 JUN CYTIP VCAN CEACAM6 WTAP PARP10 IFI30 HES4 COX16 SLAMF7 AKIRIN2 BCL7B GCH1 PTPA BTG3 LIMK2 H2AC6 LPCAT2 HSBP1 SDC2 LILRA2 FGR CD72 SLC31A2 TSC22D4 ADM AQP9 HCAR3 TAF7 GTF2B SOCS1 CFLAR TXN CEACAM5 DRAM1 LHFPL2 SUB1 MRPS6 EDEM1 ZC3H12A PLA2G7 EGR2 RAB24 PSMB10 ELF3 DLGAP4 TMEM51 UBR4 TRAF1 TM4SF19 ERN1 ANPEP CD300E HES1 PLBD2 BCL3 CDKN1A ATP6V1G1 CDS2 CMPK2 CD300A ICAM1 APOBEC3A PPIF MBOAT7 HSPA1A GIMAP4 CKS2 RHBDF2 CTSL GRAMD1A HMGA1 RUBCN PLK3 NR4A3 SETDB2 DNAJA4 BIRC3 BCL6 SGTB JARID2 ANXA3 OAS1 S100A9 MZB1 MMP19 CEBPD TRIM21 IFIT1 PRXL2C ATP6V1B2 PHF11 ETV6 SRGAP2 SLC25A28 STAB1 EAF1 NT5C3A ANXA2R IL1RN RBBP6 TCN2 SUPT4H1 H2BC21 MAFF SP110 HAPLN3 TRIM69 PRKCB PIM1 SSTR2 ARF5 KIFC3 IFIH1 ACTB RNF145 NME2 FFAR2 ANTXR2 PLXNC1 DUSP1 PLEK CEACAM1 SCARB2 GCLM TGFB1 CXCL2 ADAMTS2 NINJ1 ARHGEF3 TICAM1 CXCL3 RRAGC PTPRE TPM4 TNF OAS3 CCL8 CYB5R4 LIMS1 ACSL1 KRT19 AMPD3 OASL PPP1R15A MAP3K8 BACH1 GAPDH PHF1 TNFAIP6 IFI16 VPS9D1 MTF1 LILRB4 SH3KBP1 RALB TRIM5 ETS2 DMXL2 HSPE1 FPR3 CD99 RYBP IGFBP3 SAMD4A UBAP1 HPSE PAK1 CYTH1 CXCL8 CCL4L2 EMD PTAFR CDC42SE1 HSPA6 LGMN PTGS2 DUSP6 GMPR ATF5 DDX3Y TASL EMP1 PLEKHG2 DDIT3 CREM ZC3HAV1 SLC43A3 IDO1 ADAR NAMPT PLAAT4 R3HDM4 MAPK6 DEFB1 CD83 MTHFD2 FPR1 IL18BP ADAM9 DDX39A ABL2 RIN2 NSMAF MMP9 MATK ARL5B EBI3 DYNLT1 RBM47 CHST15 SLC39A8 TMEM35B MAN2B1 TFEC TOM1 CD69 CLCN7 RGL1 SLAMF8 IER2 BHLHE40 CXCL11 RICTOR GSR CIMAP1B SLC2A3 LILRB2 EREG HAVCR2 SLC38A2 AP1S2 SRC CCL2 TOMM5 GNLY CD177 MT2A PSMB9 RNASE1 NR1H3 MAT2B GPBP1 ZYX IL4I1 GBP2 RIMOC1 IFITM3 CIAO2A IFIT2 SDC4 HERC5 DOCK5 CMKLR1 ATP6V1C1 FCGR3B LCN2 OSM ARRDC3 MARCKS FOS KLF10 MOV10 ARID5B SLC43A2 TNFSF8 MX2 ATG3 FKBP4 PALM2AKAP2 KRTCAP2 CD40 RERE NKG7 PPP1R15B PRDM1 KLHDC7B MUC4 MCTP1 CLDN3 GRINA HSPB1 FCAR MT1X MCUB MAP2K3 SLC25A37 BASP1 PLEKHF2 NRROS CREB5 NOTCH2 SRGN RAB8B SAMSN1 CFP IRF1 CSRNP1 G0S2 HM13 TFF3 PGS1 TMEM70 KDM6B CAPN2 CCL3 ARLN CAMK1 CALM3 HK3 EGR3 FBXO6 HMGB2 TRIM22 HYOU1 ANKRD10 CD38 EZR CD93 TMEM38B IL27 PIM3 CST7 TNFSF13B SMPDL3A PSTPIP2 LTB SPHK1 ANO6 HAMP FOLR3 SDSL CHST7 SLC12A7 LAP3 CHORDC1 CLU PSME1 TRIM25 AREG TLNRD1 GDI1 MYOF CCL20 RELA PNPT1 RAB5IF DDX60L CD82 CMTM3 NRAS ST3GAL5 ADGRE2 RIPK2 KIF1B PPP4C ANKRD22 ITPRIP SERTAD1 CBR1 PRKAG2 MCL1 ICAM3 DNAJB1 FOSL2 NR4A2 TAGAP CCR1 DNAAF1 CXCL10 PARP14 TIFA TNFSF14 TSC22D3 H2BC4
Column: msphere.00375-23-s0002.xlsx-Table_S12-Table_S12_Differentially_expressed_genes_compared_with_IL1B_COVID-19_infected_versus_IL1B_control_in_the_integrated_human_BALFs
Caption: human patients, we downloaded BALF data from six patients (12) with severe/critical infection (S1–S6) (**Table S1**)  msphere.00375-23-s0002.xlsxTables S4 to S20  Click here for additional data file

Genes (918): DUOX1 ANKRD10 SMCHD1 C12orf75 ADAM8 ACSL1 OPTN PIM3 IFITM3 PLK2 GOLM1 SDCBP2 SUPT4H1 ATP12A CSF1 CHIC2 RIGI LYN IFI44L BACC1 DHRS9 IL18BP CEBPD AQP5 CHL1 VCAN CCR1 OSGIN1 AMN ZC3H12A S100A8 MAP2K3 BIK TIMM17B B3GNT3 ISG15 CCL4 TSPAN13 TMC5 SERPINB9 H3-3B TTC9 IL1RN SYTL2 NINJ1 TPRA1 MAFK SYNE2 TPPP3 RHBDF2 GALNT3 ERBB3 CYP2F1 ABCA13 LPCAT4 P2RX7 FCGR2B SLC25A37 LILRB4 GBP1 TRIM29 NBN CCND1 DDX60L SLAMF7 ZMIZ2 RNASEK PIGR AREG CXCL2 NR4A1 CDKN1A IFI44 H2BC12 PDLIM4 CNN3 SMAGP ZNF267 FOXJ1 ALDH1A3 KIAA0040 RAB5IF SPINK1 RNF144B H2BC21 ZBTB43 ODAD1 PARP10 LRRC46 GAPDH HM13 NCKAP1 ATP6V0C CXCL8 ALPL DYSF CDH1 ABLIM3 DYNLT1 CLEC4E ADAMDEC1 MAL2 CFLAR MAFF TNFRSF1B CFAP73 MYH14 CFAP95 CHST9 ECE1 MTUS1 TAP2 UBAP1 BAG3 PODXL EDN1 KIF21A CORO1A FST MYC HMGB3 MCUB STAT2 SERTAD1 CLDN9 ZFP36L1 HIF1A RNF145 SMAD3 OCIAD2 GABARAP ITGAX DUSP4 PTGER2 TMEM54 HYDIN AQP9 SDSL DOCK4 SRPX2 TRIB1 MYL9 PARD6B SPEF1 ELOC S100A16 LMNB1 CREM NR4A3 NGRN IFIH1 SGK1 NEURL3 CD80 IGFBP3 MYO5B EPS8L2 ADAM28 MAFB WDR38 HAVCR2 CMTM8 TBC1D8 AP1M2 DKK1 CNP NME2 JCHAIN LIPH SAMD4A NFKB1 APOL3 YKT6 KRT8 CIMAP3 NEXN SCNN1A PFN2 TMT1B IFITM2 ERRFI1 RRAD C19orf33 LSR MAN2B1 TLR2 IFNGR2 IL27 OTUD1 PPP1R15A MUC21 CDKN2B KLK11 SDC4 SMIM29 OCLN CCL3 SUSD6 MSLN IL4I1 LAMP3 MID1 CTSB COXFA4L3 RAB25 PGCKA1 KRT7 ECM1 SAA1 CXCL10 ADGRE2 LMO7 PSMB10 MARCKSL1 DDIT3 CKB SFTPB FMO2 FCN1 ROPN1L PHLDA2 CDKN1C CDS1 DENND1B ICAM1 KIFC3 SDC2 SLC39A8 MIF SLC7A11 KLHDC7B IL32 CAV2 PALLD CCL2 SCO2 PALM2AKAP2 NADK PLEKHF2 MT-ND4L CLEC5A HBB IRF1 HESX1 PNPT1 TNFRSF21 CCDC74A FPR3 SPTBN1 PMAIP1 NKG7 IL15RA HMGA1 CCNO NMI ARL5B COX16 NPDC1 CLCA4 RBPMS EPSTI1 MZB1 CIMIP1 EBI3 CDHR3 NTS CD40 SLC2A1 TMEM45B OTOF NR2F2 GZMB CYP4B1 SPP1 TNF UBE2J1 SHFL KRTCAP3 BAZ1A SLC25A23 CHP2 GNLY SDC1 ELF3 TIMP1 MT1X TMEM176A PFKP WTAP CEACAM5 EAF1 B4GALT5 ARL8B H2AC6 HNRNPLL PAWR RGL1 IRAK2 NBPF14 ABLIM1 CGAS HMOX1 C1orf116 SLC5A3 FAM3D KCNK1 FAM20C RAB24 GADD45B KRTCAP2 SYNE1 SOD2 RNF213 ITGA2 PLAUR INAVA RAB20 CMPK2 H2BC11 PLAAT4 ZMYND10 HOPX LRRC8A WASHC1 SOCS1 PIM1 ANXA3 SH3D19 MUC20 MMP7 CFAP53 MARCHF10 MUC4 SMIM3 CAPSL IFIT2 ATP6V1C1 MT1E TMEM176B H4C8 CXCL17 SGTB IER3 HS3ST1 IFIT5 RIPK2 MT2A SLC20A2 SPRR1B CRYAB CHI3L1 PLPP2 LAMB3 ANO6 TEAD1 BCL2A1 TACSTD2 RSAD2 S100A14 ASS1 IL1R2 EREG CKAP4 MBOAT2 ST8SIA4 NRAS NUP62 F3 NRROS STAP2 DRAM1 TMEM125 PDE4B EPCAM MERTK CD83 PTPRK LYSMD2 ACOT9 GTF2E2 NECTIN2 S100A2 IGF2BP2 ADGRF4 CCRL2 ANKRD22 TRAF4 NFKBIE RHOBTB3 CRB3 GRAMD2B TRIM69 KLF6 GULP1 DRC1 CTTN H1-0 CKS2 CFAP276 IKBKE IL33R CST7 JUP CDC20B ST6GALNAC1 GADD45G MYO5C GCLM CCDC78 FLOT1 NR1D1 GBP4 ETV6 C18orf32 PITX1 TMPRSS4 CTSL GMPR TFPI2 IER2 MGAT1 ZNFX1 RASEF SAMD9 CIAO2A STK17A TSC22D1 ARID5A CD69 TUSC3 KIAA1217 DSP OMG PAPSS2 MAPK6 HES4 IRF6 SIAH2 NIBAN2 GPRC5A NEDD9 IFNB1 FKBP2 IGFBP4 CD2AP ADIRF RALGPS2 ATF5 RTP4 DEFB1 ARMC3 METTL27 TXN MUC15 CD48 RABGAP1L HSPB1 ATP13A3 SCGB3A1 GPC1 CLDN1 DUSP14 BASP1 CXCL9 GJB3 BCAT1 SRGAP2 NT5E EDN2 SAT1 SLC7A5 PPL UBE2L6 CFAP210 TRIM47 TASL PKP3 TPD52L2 TNFSF13B SULT2B1 DNAAF1 SPRR3 MMP9 FSTL1 TNFSF10 IFI30 CCDC33 PLXNC1 SAA2 SNN SLC6A14 ALDOA JUNB HSPA6 PPP1R18 CLCF1 PPIL6 TRIB3 GIMAP7 GALNT5 CFAP157 GNG10 ARHGAP27 NFKB2 GCNT3 SLC38A2 MRPS24 SOCS3 HPSE CXCL6 PLA2G4C WFDC2 ADM RGS1 TRAFD1 NFKBIA CLU TOM1 BTG3 RNF39 CSRNP1 DUSP2 TNFRSF12A RBCK1 ZFAND2A ETV7 H2AC25 FKBP4 LDLR BATF PSTPIP2 SOX2 CFL2 NUPR1 TPM4 BAIAP2L1 SEMA4A SPAG17 FUT3 LYPD2 SGPP2 HSPA1B FGL2 MX1 GBP5 LILRB2 FHL2 EFNA1 CHAC1 HSH2D ANKRD37 KRT17 TEKT2 GCH1 TTYH3 ZFP36 AIM2 RUBCN LBH EHF NECTIN4 POLD4 FUT6 KRT18 DNAH11 TMC4 CCL4L2 APOBEC3B MISP CD274 BICDL2 TSPAN1 INSIG1 CAV1 IL6R PLEK STAT1 VAMP5 RGS2 PLEKHS1 RNASE1 MET EBPL LMTK3 SPON2 MXD1 TEKT1 SLPI GK CXCL1 CHST11 RAB3IP OAS1 FSTL3 ARF5 DMKN CEACAM6 CLIC3 IFI6 MYO1B FGR HIVEP2 CIMAP1B SLC1A4 TCF4 PLS3 CCDC17 PHF11 PRSS8 LHFPL2 RSPH1 IFIT1 LRRC4 MUC1 HERC6 VILL TVP23B RIN2 LURAP1L VSIG2 PERP EPS8 CFB KLF10 CSF2RB G0S2 CREB3L1 CXCL11 GDF15 MS4A8 DENND2C USP18 DYNLRB2 TNIP1 SFN CH25H ZBP1 FXYD3 H2BC4 SFTPA2 DHX58 LCN2 HAPLN3 ITPKC BAK1 MUC13 APOBEC3A TRIM7 TCIM PATL1 HOATZ SPTLC2 PLA2G7 NLRC5 CYP1B1 PDE7A LCP2 SLC25A4 MX2 PLK3 CARD19 DUSP6 LAMC2 EVA1C ARL4C OAS2 DDR1 HELZ2 ELK3 TC2N TACC2 FBXO6 ZC3HAV1 R3HDM4 DNAH12 PPP2R2A FPR1 KRT15 MTG1 SSTR2 KCNN4 SPHK1 SPMIP6 ISG20 TMEM35B IGFBP7 GPR183 MMP19 TYMP MLLT6 RCN1 TP53BP2 THRB CLK1 TCN2 CFAP90 WEE1 SDR16C5 PTPRF HINT2 S100A12 MALL LRATD1 PTPRE YIF1B APOBEC3G RERE PSMB9 ADGRF1 GBP2 NR4A2 SNTN SERPINB5 SLC25A25 LAP3 RPP21 TNFAIP6 IFIT3 ADAMTS2 IRF7 EPHA2 KRT23 SAMSN1 F2RL1 WARS1 MRPS6 PFKFB3 BMAL2 XRN1 EEIG1 MARCKS CMKLR1 MDK GLMP LRRIQ1 EMP1 MT1F ST3GAL5 KLF5 C3 STEAP4 DUSP5 IFI35 SERPINB2 CCL5 MYO1E C6orf132 TRAPPC5 SQSTM1 PML FUT2 MOV10 GEM TOR1B CD24 SERPINH1 TSHZ2 BCL3 CLDN4 SMIM22 FOS ITGB4 CD300E SELENOO IRX3 PRSS22 MUC16 EMP2 CFAP126 ABCD1 GNA13 IL10RA SCGB1A1 ERBB2 MT-ATP8 NT5C3A SLC43A3 PATL2 NAPA PEA15 MAOA PIERCE1 LILRA5 MTHFD2 CCN2 RELA SMPDL3A STAB1 HEG1 PRKCB TICAM1 CLDN3 TMEM51 GABRP RELB SPRR1A SPNS2 APOL2 CFAP45 DUOXA1 CYSTM1 IFITM1 VEGFA NUDT21 RNF114 AGR3 MFSD2A PLSCR1 ZNG1B ALS2CL TMIGD3 DNAJB1 AMPD3 KRT6A GSTA1 ECRG4 OASL CCL8 AHNAK2 TOMM5 PSMA6 CALHM6 TAP1 MPP1 RALA KRT80 CRIP2 TMEM190 NCF1 TRAF1 FNIP2 PRSS23 DNAJA4 SLC44A4 KLK10 SCEL RNASE2 EGR2 HERC5 PLS1 ARID5B MSC HSPA1A IDO1 GALM WIPI1 FOSL1 NR1H3 ANXA2R ETS2 LAYN CBR1 SDC3 FAM81B CHST7 PLEKHO1 BEST1 ADGRG1 FOSB TNFAIP3 TJP1 ATF3 TNIP3 KRT16 PXN CEACAM1 PER1 FYB1 CCR5 FOSL2 RHOF PAX9 CFAP144 IGFLR1 PLAAT2 TAGAP TUBA4B GRAMD1A BIRC3 CCL3L3 EPS8L1 ST6GAL1 KRT19 MT1G TIFA TNFRSF14 TM4SF1 SLC30A1 ERN1 FLNB ARRDC3 PRDM1 CD72 RNF19B PHLDA1 PPIF FPR2 SLC34A2 RAPGEF2 CCN1 NFKBIZ PLBD2 NEDD4L DNPH1 LGMN OAS3 EGR1 SDS FOXA1 CCL7 DSG2 HAMP SNX8 TJP3 CD38 ABL2 CDC42EP5 SFTPA1
Column: msphere.00375-23-s0002.xlsx-Table_S13-Table_S13_Differentially_expressed_genes_compared_with_IL18_COVID-19_infected_versus_IL18_control_in_the_integrated_human_BALFs
Caption: human patients, we downloaded BALF data from six patients (12) with severe/critical infection (S1–S6) (**Table S1**)  msphere.00375-23-s0002.xlsxTables S4 to S20  Click here for additional data file

Genes (211): LGMN BLVRB VAMP5 GPR183 PIM3 CXCL10 TNFRSF1B PLEKHO1 IDO1 OAS3 IRF2BP2 CXCL11 GNA15 SDC3 MMP9 SERPINB1 TMEM176B IFI35 RAB8A ADAR LHFPL2 RHEB PLBD1 COXFA4L3 RNF213 UGCG RGS1 PCBD1 CTSC MARCKS DRAM1 DYNLL1 ELOVL5 TIMP1 ISG15 IFIH1 JUNB SLAMF7 IFI6 TMEM123 ADAMDEC1 RGS2 HMOX1 EMP1 IFIT1 AHSA1 MNDA WIPF1 HES1 PSMB8 TNFSF10 TFRC AIM2 FTL LGALS1 LAMP1 VMO1 SGK1 PLAC8 RAC1 OLFML3 SNX10 SFTPC FGR FAM20C FNIP2 CREG1 CTSH PLA2G2D RNF19B CD48 HERC5 HIF1A LILRA4 UBE2L6 GBP1 APLP2 LYN TYMP ICAM1 TNFAIP8 SOD2 VSIR TGFBI OAS1 CALHM6 SLC16A3 IRF7 PARP14 NFKBIA INSIG1 NT5C3A SCARB2 BST2 MPP1 CTSZ CORO1A HAVCR2 CD86 LY6E MX1 SRGN DNASE2 DYNLT1 CD59 BHLHE40 FN1 CCL2 UNC93B1 SMCHD1 PSAP SERPING1 LGALS3BP NMI PSME2 CHMP5 CXCR4 CACYBP TIMM8B C3 RHOU NUCKS1 SELENOS EFHD2 PSMB9 ADRM1 ZFP36 PSMA4 TREM2 SP100 NUB1 HCLS1 TMEM176A WARS1 GIMAP1 PSMB10 C5AR1 BRI3 TNFSF13B CREM KLF2 TCIRG1 IFIT3 RBPJ GADD45B PSMB3 LAT2 EMP3 ATP1A1 SELL JCHAIN IFI30 TNFRSF1A NR4A2 DUSP5 STAT1 IFI16 IL7R POMP LAP3 TNNI2 ISG20 LIMS1 IFI44 CTSL B2M LILRB4 CFP IER3 PDIA6 DUSP2 SLC15A3 NAPA BCL2A1 APOL6 GPNMB OASL ZFAND2A ECI1 TCN2 OAS2 CYRIB CLEC2B FKBP5 SUCNR1 SAMHD1 SGPL1 PLD3 ID2 LSP1 FYB1 HM13 METRNL IFIT2 GZMB IFI44L AREG GIMAP4 IRF1 SAT1 DDX60L ZFP36L1 MX2 CDKN1A CHIT1 PARP9 CPM CST3 FGL2 RAB8B UCP2
Column: msphere.00375-23-s0002.xlsx-Table_S16-Table_S16_Differentially_expressed_genes_compared_with_IL1B_COVID-19_infected_versus_IL1B_control_in_the_integrated_AGM_BALFs
Caption: human patients, we downloaded BALF data from six patients (12) with severe/critical infection (S1–S6) (**Table S1**)  msphere.00375-23-s0002.xlsxTables S4 to S20  Click here for additional data file

Genes (141): JCHAIN B2M LAT2 C5AR1 MMP7 IL7R IRF2BP2 AREG IFI6 LY6E PLAC8 COXFA4L3 VAMP5 ZFP36L1 LILRA4 HACD4 SGPL1 A2M SLC39A10 CDKN1A RGS10 ATP5ME AFDN ITGB1 ADAM9 PLD3 LAPTM4A IFI16 CHIT1 LHFPL2 TRAM1 CTSC UGCG CTSH MPP1 MARCKS APOC1 APLP2 ELOVL5 IFI30 LILRB4 IFIT1 IL18 WARS1 TGFBI CFB PDIA4 RGS2 NPC2 MMP14 ICAM1 CTSL WIPF1 SCARB2 ISG15 CD48 BRI3 CD86 CST3 UCP2 SLCO2B1 FN1 ISG20 TMEM176B ATP6V1A VMO1 STAT1 SAT1 MX2 FNIP2 CXCL10 SSR4 RGS1 FTL GNS SOD2 PLA2G2D IFIT3 RPS29 MT-ND3 CHCHD6 RABAC1 KRT19 TREM2 GIMAP4 ATP1A1 HM13 SLAMF7 KLF2 ITGAV MT-ND4L SGK1 LAP3 INSIG1 LGALS1 NDUFV3 DNASE2 FAM20C WFDC2 CLU TNFRSF21 MX1 DYNC1I2 CPM NAPSA TMEM176A OAS1 STMN1 TCN2 LAMP1 TFRC NR4A2 ATP6V0A1 GZMB TSPAN4 TNFSF13B LMAN1 TIMM8B IDO1 SRGN CD59 SELENOS TIMP2 CCL18 CREG1 LSP1 PSAP HMOX1 RBM47 C3 OLFML3 MT-ND6 HAVCR2 RBPJ GPNMB CXCR4 HIF1A TIMP1 LGMN SFTPC TMEM141
Column: msphere.00375-23-s0002.xlsx-Table_S19-Table_S19_Differentially_expressed_genes_compared_with_IL18_COVID-19_infected_versus_IL18_control_in_the_integrated_AGM_BALFs
Caption: human patients, we downloaded BALF data from six patients (12) with severe/critical infection (S1–S6) (**Table S1**)  msphere.00375-23-s0002.xlsxTables S4 to S20  Click here for additional data file

Genes (37): COX7A1 CD3D TRIM22 GZMA CSF3R ETS1 IFIT2 CMPK2 CD3G SAMD9L PSMB9 NKG7 SAMHD1 CNN2 TCF4 CD247 IFI44 LTB ISG20 PTPRCAP CXCL10 IFIH1 CORO1A CDKN1A S100A8 ANXA6 GZMH OAS1 JAML SEPTIN6 CCL2 ISG15 IL4I1 CTSW CCL8 RGS2 CD3E
Column: msphere.00375-23-s0002.xlsx-Table_S20-Table_S20_Differentially_expressed_genes_compared_with_IL18_COVID-19_infected_versus_IL18_control_in_the_integrated_ferrets_BALF
Caption: human patients, we downloaded BALF data from six patients (12) with severe/critical infection (S1–S6) (**Table S1**)  msphere.00375-23-s0002.xlsxTables S4 to S20  Click here for additional data file

Paper: PMC10597400
